Gene lists read by software from the paper's tables and supplementary files (Rummagene). Names were converted to human gene symbols, whatever the organism studied; row order is not kept.

Genes (20): ANXA6, ARPC2, CAPN5, CAST, CNRIP1, DDX3X, EIF4A1, FLII, GSS, KIF21A, LYPLA2, MX1, NAXE, PRPH, PSMB4, PTGR2, RCN1, RPS3, SBSN, TACO1
Column: fcac186.nxml--Gene
Caption: control cases (219 proteins) followed by PWE compared with control cases (89 proteins; Fig. **3**)  Top 20 differentially expressed proteins in dorsal raphe of PWE versus controlIncreasedPSMB4CNRIP1PRPHNAXEPTGR2GSSRCN1CASTCAPN5SBSNDecreasedANXA6KIF21AFLIIMX1ARPC2DDX3XLYPLA2TACO1RPS3EIF4A1

Paper: PMC9344977
